Paper: PMC5618597
Gene lists read by software from the paper's tables and supplementary files (Rummagene). Names were converted to human gene symbols, whatever the organism studied; row order is not kept.

Column: ijms-18-01948.nxml--Gene
Caption: of primers from Sigma-Aldrich (St. Louis, MO, USA) and Takara Bio are shown in **Table 1**  Primers for PCR (Polymerase Chain Reaction)ACTBCYP1A1NQO1HO1FLGLOROVOL1
Genes (5): FLG ACTB NQO1 CYP1A1 OVOL1
